Paper: PMC10330315
Gene lists read by software from the paper's tables and supplementary files (Rummagene). Names were converted to human gene symbols, whatever the organism studied; row order is not kept.

Column: v319.xml-Table_2-PrimarySite
Genes (13): BRCA1, BRCA2, CHEK2, ERCC3, FANCA, MSH2, MSH6, MUTYH, RAD51C, RB1, RECQL, RECQL4, SDHAF2
